Source: Rummagene, which extracts columns of genes from supplementary tables. Genes are given as human symbols even where the study used another organism, and not in the table's order.

Genes (10): AP2M1, TRPV4, AQP4, STUB1, PLA2G6, STX5, PSMD4, DOLPP1, AP3M1, VMP1
Column: 41420_2022_1052_MOESM7_ESM.docx-0-Input
Caption: top five enriched pathways of AQP4 and its interaction genes were mitophagy-animal, adherens junction, PD-L**1**  Supplementary Tables

Paper: PMC9240051
